Paper: PMC12743439
Gene lists read by software from the paper's tables and supplementary files (Rummagene). Names were converted to human gene symbols, whatever the organism studied; row order is not kept.

Column: main.nxml-Table_1-Gene
Genes (20): RUNX1 MDGA2 ITPR2 RNF168 NRF1 PLEKHH3 NAF1 PMVK ITGBL1 NFYB DONSON HADHB ATP9A OPRD1 ETNK1 SFT2D1 IFI35 RPS15A KIZ RASL10A

Column: main.nxml-Table_2-Gene
Genes (19): ATP6V1C1 ATP6V0E1 DYNLRB2 GSTO2 DLGAP2 GFOD1 GTF2H3 SIPA1L2 CIT ASAP1 COX7C FILIP1 PRKCI SYPL2 CCDC91 C1QTNF3 TPPP ZC3H11D PNPT1

Column: main.nxml-Table_3-Gene
Genes (20): CYP27A1 OPRD1 KIZ NAF1 TCIRG1 KCNK3 MYT1 BOC HADHB SFT2D1 MIER2 CREB5 ASTE1 HOXD12 DONSON HOXD9 MDGA2 RNF168 ATP9A UQCRQ

Column: main.nxml-Table_4-Gene
Genes (20): HYAL1 USP24 ARHGEF7 BCL9 CLDN10 CNOT6 BEST3 MAP3K13 RPS6KA3 UBE2E2 CLEC16A MIDEAS L3MBTL1 CPE TARS1 NDUFAF3 GEM MTMR8 RAB11FIP4 LHX5

Column: mmc1.docx-0-Gene
Genes (15): CLEC16A SIPA1L2 HADHB CNOT6 BCL9 ASAP1 NDUFA8 CIT TEAD1 NAF1 LHX5 CPE DONSON ATP9A CDK8
